Paper: PMC12667529 (part 2 of 2)
Source: Rummagene, which extracts columns of genes from supplementary tables. Genes are given as human symbols even where the study used another organism, and not in the table's order.

Column: ADVS-12-e05484-s002.xlsx-Supp_Fig_4F_MNDSOD_Total-Gene_names
Genes (1628): A1BG, A2M, AAK1, AARS1, AASDHPPT, ABAT, ABHD10, ABHD12, ABHD14B, ABI1, ABI2, ABLIM1, ACAA1, ACAA2, ACAD8, ACADM, ACADS, ACADSB, ACADVL, ACAN, ACAT1, ACAT2, ACBD7, ACLY, ACO1, ACO2, ACOT13, ACOT7, ACOT9, ACP1, ACSL6, ACSS1, ACSS3, ACTN1, ACTN2, ACTN4, ACTR10, ACTR1A, ACTR1B, ACTR2, ACTR3, ACYP1, ACYP2, ADAM22, ADAM23, ADD1, ADD2, ADD3, ADH5, ADIRF, ADK, ADSS2, AGL, AHCY, AHCYL1, AHNAK, AHSA1, AIFM1, AIMP1, AK1, AK2, AK3, AKAP12, AKR1A1, AKR1B1, AKR7A2, AKR7A3, ALAD, ALCAM, ALDH1A1, ALDH1L1, ALDH2, ALDH4A1, ALDH5A1, ALDH6A1, ALDH7A1, ALDH9A1, ALDOA, ALDOC, ALOX5, ALYREF, AMER2, AMPH, ANK2, ANLN, ANP32A, ANP32B, ANXA1, ANXA11, ANXA3, ANXA5, ANXA6, ANXA7, AP1B1, AP1M1, AP2A1, AP2A2, AP2B1, AP2M1, AP2S1, AP3B2, AP3D1, AP3S1, APEH, APEX1, APLP1, APMAP, APOA1, APOA2, APOD, APOE, APP, APPL1, APRT, AQP4, ARF5, ARFIP2, ARHGAP1, ARHGAP26, ARHGDIA, ARHGEF7, ARL3, ARL6IP1, ARL6IP5, ARL8A, ARMC1, ARPC1A, ARPC2, ARPC3, ARPC4, ARPC5, ARPC5L, ARPP19, ASAH1, ASPA, ASRGL1, ASS1, ATIC, ATL1, ATOX1, ATP12A, ATP1A1, ATP1A2, ATP1A3, ATP1B1, ATP1B2, ATP1B3, ATP2A2, ATP2B1, ATP2B2, ATP2B3, ATP2B4, ATP5F1A, ATP5F1B, ATP5F1C, ATP5F1D, ATP5IF1, ATP5MF, ATP5MG, ATP5PB, ATP5PD, ATP5PF, ATP5PO, ATP6AP1, ATP6AP2, ATP6V0A1, ATP6V0C, ATP6V0D1, ATP6V0D2, ATP6V1A, ATP6V1B2, ATP6V1C1, ATP6V1D, ATP6V1F, ATP6V1G2, ATP6V1H, ATP8A1, ATXN10, AUH, B2M, BAG5, BAIAP2, BANF1, BASP1, BCAN, BCAP31, BCAS1, BCAT1, BCKDHA, BCKDHB, BCL2L13, BDH1, BDH2, BGN, BHMT, BID, BIN1, BKGD, BLMH, BLVRA, BLVRB, BOLA2, BOLA3, BPNT1, BRK1, BSG, BSN, BTBD8, BTF3, BTF3L4, C11orf68, C1QBP, C3, CA1, CA2, CA4, CAB39, CAB39L, CACNA2D1, CACYBP, CADM1, CADM2, CADM3, CADM4, CADPS, CALB1, CALB2, CALR, CALU, CAMK2A, CAMK2B, CAMK2G, CAMKV, CAND1, CANX, CAP1, CAP2, CAPG, CAPN1, CAPN2, CAPNS1, CAPZA1, CAPZA2, CAPZB, CARHSP1, CARS1, CASK, CAST, CAT, CBR1, CBX1, CBX3, CCT2, CCT3, CCT4, CCT5, CCT6A, CCT7, CCT8, CD200, CD38, CD44, CD47, CD59, CD81, CD9, CD99L2, CDC37, CDC42, CDH13, CDK5, CDS2, CDV3, CELF2, CEND1, CES1, CFB, CFDP1, CFL1, CFL2, CHCHD4, CHGB, CHID1, CHL1, CHMP2A, CHMP3, CHORDC1, CIRBP, CISD1, CISD2, CKAP5, CKB, CKMT1A, CLASP2, CLDN11, CLIC1, CLIC4, CLIP2, CLPB, CLSTN1, CLTA, CLTB, CLTC, CLTCL1, CLU, CMBL, CMPK1, CNDP2, CNN3, CNOT3, CNP, CNRIP1, CNTFR, CNTN1, CNTN2, CNTNAP1, CNTNAP2, COMT, COPA, COPE, COPS2, COPS3, COPS4, COPS5, COPS6, COPS8, CORO1A, CORO1B, CORO1C, CORO2B, COTL1, COX4I1, COX5A, COX5B, COX6B1, COX6C, COX7A2, COX7C, COXFA4, CPE, CPLX1, CPLX2, CPNE4, CPNE5, CPNE6, CPNE9, CPPED1, CPSF6, CPT2, CRABP1, CRAT, CRIP2, CRK, CRKL, CRLF2, CRMP1, CRYAB, CRYL1, CRYM, CRYZ, CRYZL1, CS, CSE1L, CSNK1G3, CSNK2B, CSRP1, CST3, CSTB, CTBP1, CTNNA2, CTNNB1, CTNND2, CTSB, CTSD, CTSH, CTTN, CUL3, CUL4B, CUL5, CUTA, CYB5R1, CYB5R2, CYB5R3, CYC1, CYCS, CYFIP1, CYFIP2, CYRIA, CYRIB, CZIB, DAG1, DARS1, DAZAP1, DBI, DBN1, DBNL, DCLK1, DCPH1, DCTN1, DCTN2, DCTN3, DCTN4, DCTN6, DCUN1D1, DCXR, DDAH1, DDAH2, DDB1, DDX1, DDX17, DDX6, DECR1, DES, DHPS, DHRS4, DHRS7, DHX9, DIABLO, DIRAS2, DLAT, DLD, DLG1, DLG2, DLG3, DLG4, DLST, DMTN, DMXL2, DNAJA1, DNAJB2, DNAJB4, DNAJC5, DNAJC6, DNM1, DNM1L, DNM2, DNM3, DNPEP, DNPH1, DPP10, DPP3, DPP6, DPP7, DPYSL2, DPYSL3, DPYSL4, DPYSL5, DST, DSTN, DTD1, DUSP3, DUT, DYNC1H1, DYNC1I1, DYNC1I2, DYNC1LI1, DYNC1LI2, DYNLL2, DYNLRB1, DYNLT1, DYNLT3, ECH1, ECHDC1, ECHS1, ECI2, EDF1, EEA1, EEF1A2, EEF1B2, EEF1D, EEF1G, EEF2, EFHD2, EHD3, EIF2S2, EIF3A, EIF3B, EIF3F, EIF3J, EIF3K, EIF3M, EIF4A2, EIF4B, EIF4E, EIF4G1, EIF4G3, EIF5, ELAVL1, ELAVL3, ELOB, ELOC, ENDOD1, ENO1, ENO2, ENOPH1, ENPP6, ENSA, EPB41, EPB41L1, EPB41L2, EPB41L3, EPDR1, EPHX1, EPN1, EPRS1, EPS15L1, ERCC3, ERH, ERI3, ERMN, ERO1A, ERP29, ERP44, ESD, ESYT2, ETF1, ETFA, ETFB, ETHE1, EVL, EWSR1, EZR, F3, FABP3, FABP5, FABP7, FAH, FAHD1, FAIM2, FAM120A, FARSA, FARSB, FASN, FBXO2, FDPS, FDXR, FECH, FER1L5, FERMT2, FGA, FGB, FGF1, FGG, FH, FHL1, FIS1, FKBP1A, FKBP3, FKBP4, FLNA, FLNB, FLOT1, FLOT2, FN3K, FN3KRP, FNBP1, FNTA, FSCN1, FSD1L, FTH1, FTL, FUBP1, FUS, FXN, FXYD6, G6PD, GAA, GAB2, GABARAPL2, GAD2, GALE, GAMT, GANAB, GAP43, GAPDH, GAS7, GATD1, GATM, GCA, GCDH, GCLC, GCSH, GDA, GDAP1, GDAP1L1, GDI1, GDI2, GEMIN5, GET3, GFAP, GGACT, GGCT, GGH, GGT7, GJA1, GLIPR2, GLO1, GLOD4, GLS, GLTP, GLUL, GMFB, GMPS, GNA11, GNA13, GNAI2, GNAO1, GNAQ, GNAS, GNAZ, GNB1, GNB2, GNB4, GNB5, GNG12, GNG2, GNG4, GNG7, GNPDA1, GOT1, GOT2, GPC1, GPD1, GPD1L, GPD2, GPHN, GPI, GPM6A, GPM6B, GPN3, GPR158, GPRIN1, GPX1, GPX4, GRB2, GRHPR, GRM2, GSK3A, GSK3B, GSR, GSS, GSTM2, GSTM3, GSTM4, GSTM5, GSTO1, GSTP1, GYG1, H1-0, H1-10, H1-2, H1-3, H1-4, H1-5, H4C1, HADH, HADHA, HADHB, HAGH, HAPLN1, HAPLN2, HAPLN4, HARS1, HBA1, HBB, HBD, HCLS1, HCN4, HDDC2, HDDC3, HDGF, HDGFL3, HDHD2, HDHD3, HEBP1, HEBP2, HEPACAM, HEXB, HGS, HIBADH, HIBCH, HINT1, HINT2, HK1, HMGA1, HMGCL, HMGN1, HMGN3, HNMT, HNRNPA2B1, HNRNPA3, HNRNPAB, HNRNPD, HNRNPDL, HNRNPF, HNRNPH1, HNRNPH3, HNRNPK, HNRNPL, HNRNPM, HNRNPR, HNRNPU, HOMER1, HOPX, HP1BP3, HPCAL4, HPRT1, HPX, HSD17B10, HSD17B12, HSD17B4, HSD17B8, HSDL2, HSP90AA1, HSP90AB1, HSP90B1, HSPA12A, HSPA12B, HSPA2, HSPA4, HSPA4L, HSPA5, HSPA8, HSPA9, HSPB1, HSPB8, HSPD1, HSPE1, HSPH1, HUWE1, HYI, HYOU1, IAH1, ICAM5, IDH1, IDH2, IDH3A, IDH3B, IDH3G, IDI1, IDS, IFI16, IGL, IGSF8, ILF2, ILF3, IMMT, IMPA1, INA, INPP1, INTS6, IPO5, IQGAP1, IQSEC2, IRGQ, ISCU, ISOC1, ISOC2, IST1, ITFG1, ITGAV, ITGB1, ITIH4, ITPA, IVD, JAM2, JPT1, KARS1, KBTBD11, KCNAB2, KCNIP2, KCTD12, KHDRBS1, KHSRP, KIAA0513, KIF21A, KIF5B, KIF5C, KLC1, KPNB1, KRAS, KTN1, KYAT3, L1CAM, LAMP1, LAMP2, LAMTOR1, LANCL1, LANCL2, LAP3, LARP1, LARS1, LASP1, LCMT1, LCP1, LDHA, LDHB, LETM1, LGALS1, LGALS3, LGALS3BP, LGALSL, LGI1, LHPP, LINGO1, LMNA, LMNB2, LONP1, LPP, LRG1, LRP1, LRPAP1, LRPPRC, LRRC47, LRRC57, LRRC59, LSAMP, LSM12, LSM2, LSM4, LSM8, LTA4H, LY6H, LZIC, LZTFL1, MACF1, MACROD1, MACROD2, MACROH2A1, MADD, MAG, MAOB, MAP1A, MAP1B, MAP1LC3A, MAP1S, MAP2, MAP2K1, MAP2K4, MAP4, MAP6, MAP7D1, MAP7D2, MAPK1, MAPK3, MAPRE1, MAPRE2, MAPRE3, MAPT, MARCKS, MAT2A, MAT2B, MATR3, MBP, MCAM, MCCC2, MCEE, MCTS1, MDH1, MDH2, ME1, ME2, ME3, MECP2, MECR, MGLL, MGST3, MIF, MIX23, MMAA, MMUT, MOG, MPI, MPST, MRAS, MRPL12, MSN, MT-ATP6, MT-CO2, MT-ND2, MT3, MTAP, MTCH2, MTCL3, MTPN, MTURN, MVP, MYCBP2, MYEF2, MYH10, MYH11, MYH9, MYL6, MYO5A, MYO6, MYO7B, NACA, NAGK, NAMPT, NANS, NAP1L1, NAP1L4, NAPA, NAPB, NAPG, NARS1, NAXD, NAXE, NCALD, NCAM1, NCAM2, NCAN, NCDN, NCEH1, NCKAP1, NCS1, NDRG1, NDRG2, NDRG3, NDRG4, NDUFA10, NDUFA12, NDUFA2, NDUFA5, NDUFA7, NDUFA9, NDUFAB1, NDUFAF4, NDUFB9, NDUFS1, NDUFS2, NDUFS3, NDUFS4, NDUFS6, NDUFS8, NDUFV1, NDUFV2, NDUFV3, NECAP1, NECTIN1, NEFH, NEFL, NEFM, NEGR1, NENF, NEO1, NFASC, NFS1, NFU1, NHERF1, NIF3L1, NIPSNAP1, NIPSNAP2, NIPSNAP3A, NISCH, NIT1, NIT2, NME1, NMT1, NNT, NOL3, NONO, NPC2, NPEPPS, NPM1, NPTN, NPTX1, NQO1, NQO2, NRAS, NRBP1, NRCAM, NRGN, NRXN3, NSF, NSFL1C, NT5C2, NT5DC3, NTM, NTRK2, NUCB1, NUCKS1, NUCLEOLIN, NUDC, NUDCD3, NUDT21, NUDT3, NUDT5, NUMBL, NUTF2, OAT, OCRL, OGA, OGDH, OGDHL, OGFRL1, OGN, OLA1, OMG, OPA1, OPALIN, OPCML, ORM1, ORM2, OSBP, OSBPL1A, OTUB1, OXCT1, OXR1, P4HB, PA2G4, PABPC4, PACS1, PACSIN1, PACSIN2, PADI2, PAFAH1B1, PAFAH1B2, PAFAH1B3, PAICS, PAK1, PAK2, PAK3, PALM, PALM2AKAP2, PAM, PARK7, PARP1, PC, PCBP1, PCCA, PCCB, PCDH1, PCDH9, PCLO, PCMT1, PCNT, PCNX2, PCP4, PCP4L1, PCSK1, PCSK1N, PCYOX1, PCYT2, PDAP1, PDCD5, PDCD6, PDCD6IP, PDE1A, PDE2A, PDHA1, PDHB, PDHX, PDIA3, PDIA4, PDIA6, PDK2, PDK3, PDLIM5, PDXK, PDXP, PEA15, PEBP1, PEF1, PEPD, PFAS, PFDN2, PFDN6, PFKL, PFKM, PFKP, PFN1, PFN2, PGAM1, PGAM2, PGD, PGK1, PGK2, PGLS, PGM1, PGM2L1, PGM3, PGP, PGRMC1, PHB1, PHB2, PHGDH, PHPT1, PHYHIP, PHYHIPL, PICALM, PIN1, PIN4, PIP4K2A, PIP4K2C, PITHD1, PITPNA, PITPNB, PITRM1, PKM, PLCB1, PLCD1, PLCXD3, PLEC, PLIN3, PLP1, PLPBP, PLPP3, PLS3, PLXNA1, PLXNA4, PMP2, PMPCA, PMPCB, PNP, PNPO, PON2, PPA1, PPA2, PPIA, PPIB, PPIF, PPM1A, PPM1H, PPME1, PPP1CB, PPP1R11, PPP1R12A, PPP1R14A, PPP1R7, PPP2CA, PPP2CB, PPP2R1A, PPP2R2A, PPP2R5D, PPP2R5E, PPP3CA, PPP3CB, PPP3R1, PPP5C, PPT1, PRC1, PRDX1, PRDX2, PRDX3, PRDX4, PRDX5, PRDX6, PRELP, PREP, PREPL, PRKACA, PRKACB, PRKAR2A, PRKAR2B, PRKCA, PRKCB, PRKCG, PRKCSH, PRKRA, PRNP, PRODH, PRPSAP1, PRPSAP2, PRRT2, PRXL2A, PRXL2B, PSAP, PSAT1, PSD3, PSIP1, PSMA1, PSMA3, PSMA4, PSMA5, PSMA6, PSMB1, PSMB2, PSMB3, PSMB5, PSMB6, PSMB7, PSMC3, PSMC6, PSMD10, PSMD11, PSMD13, PSMD2, PSMD3, PSMD4, PSMD6, PSMD7, PSME1, PSME2, PSMF1, PSPC1, PTGDS, PTGES2, PTGES3, PTGR1, PTGR2, PTK2B, PTMA, PTMS, PTN, PTPA, PTPN11, PTPRD, PTPRZ1, PURA, PVALB, PYGB, PYGM, QDPR, RAB10, RAB14, RAB18, RAB1A, RAB21, RAB2A, RAB2B, RAB35, RAB3A, RAB3C, RAB3D, RAB4B, RAB5A, RAB5B, RAB5C, RAB6B, RAB7A, RAB8A, RAB8B, RAC1, RACK1, RALA, RALB, RALY, RAN, RAP1A, RAP1GAP2, RAP1GDS1, RASA1, RASAL1, RBBP9, RBMX, RBP1, RCN2, RDX, REEP5, RGS6, RGS7, RHOB, RIDA, RMDN1, RND1, RNH1, RNPEP, RO60, ROCK2, RPA3, RPH3A, RPL10A, RPL11, RPL12, RPL13, RPL13A, RPL14, RPL15, RPL17, RPL18, RPL21, RPL23A, RPL24, RPL3, RPL31, RPL34, RPL4, RPL5, RPL6, RPL7, RPL7A, RPL8, RPLP1, RPLP2, RPS11, RPS12, RPS13, RPS14, RPS15A, RPS16, RPS17, RPS18, RPS19, RPS2, RPS20, RPS21, RPS23, RPS24, RPS25, RPS3, RPS3A, RPS5, RPS7, RPS8, RPS9, RPSA, RRBP1, RTCB, RTN1, RTN3, RTN4, RTRAF, RUFY3, RUVBL1, S100A1, S100A11, S100A13, S100A16, S100A4, S100A8, S100A9, S100B, SAFB, SARS2, SBDS, SCAI, SCAMP1, SCAMP5, SCARB2, SCCPDH, SCG2, SCLY, SCN2B, SCOC, SCP2, SCRN1, SDHA, SDHB, SDR39U1, SEC14L2, SEC22B, SELENBP1, SELENOM, SEPTIN11, SEPTIN3, SEPTIN4, SEPTIN5, SEPTIN6, SEPTIN7, SEPTIN8, SEPTIN9, SERBP1, SERPINA1, SERPINA3, SERPINB6, SERPINE2, SERPINI1, SETD2, SF3A3, SF3B3, SFN, SFPQ, SFXN3, SGIP1, SGTA, SGTB, SH3BGRL, SH3BGRL2, SH3BGRL3, SH3GL1, SH3GL2, SH3GL3, SH3GLB1, SH3GLB2, SHMT2, SHTN1, SIRPA, SIRT2, SKP1, SLC12A5, SLC17A7, SLC1A2, SLC1A3, SLC1A4, SLC25A11, SLC25A12, SLC25A22, SLC25A3, SLC25A4, SLC25A5, SLC25A6, SLC3A2, SLC4A4, SLC6A1, SLC6A17, SLC8A2, SMAP1, SMG9, SNAP25, SNAP91, SNCA, SNCB, SNCG, SND1, SNRNP70, SNRPA, SNRPD2, SNTA1, SNU13, SNX1, SNX12, SNX3, SNX5, SNX6, SOD1, SOD2, SORBS1, SORD, SPANXD, SPARCL1, SPEN, SPP1, SPR, SPTAN1, SPTB, SPTBN1, SPTBN2, SRI, SRM, SRP14, SRP54, SRP9, SRSF1, SRSF3, SRSF7, SSB, SSBP1, STAM, STIP1, STMN1, STMN2, STRAP, STX12, STX1A, STX1B, STX7, STXBP1, SUB1, SUCLA2, SUCLG1, SUGT1, SULT4A1, SUMF2, SV2A, SV2B, SVIP, SYDE2, SYN1, SYN2, SYN3, SYNCRIP, SYNGAP1, SYNGR3, SYNJ1, SYNPO, SYNPR, SYP, SYT1, SYT7, TAF15, TAGLN, TAGLN2, TAGLN3, TALDO1, TARDBP, TARS1, TATDN2, TBCA, TBCB, TBCE, TCEAL6, TCP1, TF, TFAM, TFG, TGM2, THOP1, THY1, THYN1, TIMM10, TIMM44, TIMM9, TIPRL, TKFC, TKT, TLN1, TLN2, TMED10, TMED2, TMEM35A, TMOD2, TMPO, TMSB4X, TMT1A, TMX4, TNC, TNIK, TNR, TOLLIP, TOM1, TOM1L2, TOMM70, TPD52, TPD52L2, TPI1, TPM1, TPM3, TPM4, TPP1, TPP2, TPPP, TPPP3, TPR, TPRG1L, TPT1, TRA2B, TRAP1, TRAPPC6B, TRIM2, TRIM23, TRIM60, TSN, TSPAN7, TSPAN8, TST, TTC1, TTR, TUBA1B, TUBA4A, TUBB, TUBB2A, TUBB2B, TUBB3, TUBB4A, TUBB4B, TUBB8, TXN, TXN2, TXNDC12, TXNDC17, TXNDC5, TXNL1, TXNRD1, U2AF2, UBA1, UBA3, UBE2I, UBE2K, UBE2L3, UBE2M, UBE2O, UBE3A, UBE4A, UBQLN1, UBQLN2, UCHL1, UFC1, UFM1, UGGT1, UGGT2, UGP2, UQCRB, UQCRC1, UQCRC2, UQCRH, UQCRQ, USO1, USP14, USP5, USP7, UVSSA, VAC14, VAMP1, VAPA, VAPB, VARS1, VAT1, VAT1L, VBP1, VCAN, VCL, VCP, VDAC1, VDAC2, VDAC3, VIM, VPS13C, VPS25, VPS26B, VPS29, VPS35, VRTN, VSNL1, VTA1, WARS1, WASF1, WASF3, WASL, WBP2, WDR1, WDR11, WDR44, WDR47, WIPF2, XPNPEP1, XPO1, XRCC5, XRCC6, YARS1, YWHAB, YWHAE, YWHAG, YWHAH, YWHAQ, YWHAZ, ZC2HC1A, ZNF648

Column: ADVS-12-e05484-s002.xlsx-Supp_Fig_4G_MNDSOD_Corrected-Gene_names
Genes (1083): AAK1, AARS1, AASDHPPT, ABAT, ABHD12, ABI1, ABI2, ABLIM1, ACAA1, ACAA2, ACAD8, ACADSB, ACADVL, ACAT1, ACLY, ACO2, ACOT13, ACOT7, ACOT9, ACP1, ACSL6, ACTN1, ACTN4, ACTR1A, ACTR1B, ACTR2, ACTR3, ADAM22, ADAM23, ADD1, ADD2, ADD3, ADSS2, AHCY, AHCYL1, AHNAK, AK1, AK2, AK3, AKAP12, AKR7A2, ALCAM, ALDH1L1, ALDH2, ALDH4A1, ALDH5A1, ALDH6A1, ALDH7A1, ALDH9A1, ALDOA, ALDOC, AMER2, AMPH, ANK2, ANLN, ANXA11, ANXA5, ANXA6, ANXA7, AP1B1, AP1M1, AP2A1, AP2A2, AP2B1, AP2M1, AP2S1, AP3B2, AP3D1, AP3S1, APMAP, APOA1, APOD, APOE, ARF5, ARFIP2, ARHGAP1, ARHGAP26, ARL3, ARL6IP1, ARL6IP5, ARL8A, ARMC1, ARPC1A, ARPC3, ARPC4, ASAH1, ASS1, ATIC, ATL1, ATP12A, ATP1A1, ATP1A2, ATP1A3, ATP1B1, ATP1B2, ATP2A2, ATP2B1, ATP2B2, ATP2B3, ATP2B4, ATP5F1A, ATP5F1B, ATP5F1C, ATP5MF, ATP5MG, ATP5PB, ATP5PD, ATP5PF, ATP5PO, ATP6AP1, ATP6AP2, ATP6V0A1, ATP6V0C, ATP6V0D1, ATP6V0D2, ATP6V1A, ATP6V1B2, ATP6V1C1, ATP6V1D, ATP6V1F, ATP6V1G2, ATP6V1H, ATP8A1, ATXN10, AUH, BAIAP2, BANF1, BASP1, BCAN, BCAP31, BCAS1, BCL2L13, BDH1, BIN1, BLVRB, BRK1, BSG, BSN, BTF3, BTF3L4, C11orf68, C1QBP, C3, CA2, CAB39, CAB39L, CACNA2D1, CADM1, CADM2, CADM3, CADM4, CADPS, CALR, CAMK2A, CAMK2B, CAMK2G, CAMKV, CAND1, CANX, CAP1, CAPN1, CAPN2, CAPNS1, CAPZA1, CAPZA2, CAPZB, CARHSP1, CASK, CAT, CBR1, CCT2, CCT3, CCT4, CCT5, CCT6A, CCT7, CCT8, CD44, CD47, CD81, CD9, CD99L2, CDC37, CDC42, CDK5, CDS2, CEND1, CFL1, CISD1, CISD2, CKAP5, CKB, CKMT1A, CLASP2, CLDN11, CLIC4, CLIP2, CLPB, CLTA, CLTB, CLTC, CLTCL1, CLU, CMPK1, CNN3, CNP, CNRIP1, CNTN1, CNTNAP1, CNTNAP2, COMT, COPA, COPS2, COPS3, COPS4, COPS5, COPS6, COPS8, CORO1A, CORO2B, COX4I1, COX5A, COX5B, COX6B1, COX6C, COX7A2, COX7C, COXFA4, CPE, CPLX1, CPLX2, CPNE6, CPT2, CRIP2, CRK, CRMP1, CRYAB, CRYL1, CRYM, CRYZ, CS, CSNK1G3, CSNK2B, CSRP1, CSTB, CTBP1, CTNNA2, CTNNB1, CTNND2, CTSB, CTSD, CUL3, CUL4B, CUL5, CUTA, CYB5R1, CYB5R3, CYC1, CYCS, CYFIP2, CYRIA, CYRIB, DARS1, DBN1, DCLK1, DCTN1, DCTN2, DCTN3, DCTN4, DCTN6, DCXR, DDAH1, DDX1, DDX17, DDX6, DECR1, DHRS4, DHRS7, DHX9, DIRAS2, DLAT, DLD, DLG1, DLG2, DLG3, DLG4, DLST, DMTN, DMXL2, DNAJA1, DNAJC5, DNAJC6, DNM1, DNM1L, DNM2, DNM3, DNPH1, DPP10, DPP6, DPYSL2, DPYSL3, DPYSL4, DPYSL5, DST, DSTN, DUSP3, DYNC1H1, DYNC1LI1, DYNC1LI2, ECHDC1, ECI2, EEA1, EEF1A2, EEF1B2, EEF1D, EEF1G, EEF2, EFHD2, EHD3, EIF2S2, EIF3A, EIF3F, EIF3J, EIF4A2, EIF4G1, EIF5, ELAVL1, ELAVL3, ENDOD1, ENO1, ENO2, ENPP6, EPB41, EPB41L1, EPB41L2, EPB41L3, EPHX1, EPN1, EPRS1, ESYT2, ETF1, ETFA, ETFB, EVL, EWSR1, EZR, FABP3, FABP5, FAIM2, FAM120A, FARSA, FARSB, FASN, FBXO2, FER1L5, FERMT2, FGA, FGB, FGG, FH, FHL1, FIS1, FKBP4, FLNA, FLOT1, FLOT2, FN3K, FSCN1, FTH1, FUS, FXYD6, G6PD, GABARAPL2, GAD2, GANAB, GAP43, GAPDH, GCDH, GCLC, GDA, GDAP1, GDAP1L1, GDI1, GDI2, GET3, GFAP, GJA1, GLIPR2, GLS, GLTP, GLUL, GMPS, GNA11, GNA13, GNAI2, GNAO1, GNAQ, GNAS, GNAZ, GNB1, GNB2, GNB5, GNG2, GNG4, GNG7, GOT1, GOT2, GPD1, GPD1L, GPD2, GPHN, GPI, GPM6A, GPM6B, GPX4, GSK3A, GSK3B, GSS, GSTM2, GYG1, H1-0, H1-10, H1-2, H1-3, H1-4, H1-5, H4C1, HADH, HADHA, HADHB, HAGH, HAPLN1, HAPLN2, HAPLN4, HBA1, HBB, HBD, HDGFL3, HDHD2, HEPACAM, HGS, HINT1, HINT2, HK1, HMGA1, HNMT, HNRNPA2B1, HNRNPA3, HNRNPAB, HNRNPD, HNRNPDL, HNRNPH1, HNRNPK, HNRNPL, HNRNPM, HNRNPR, HNRNPU, HP1BP3, HPRT1, HSD17B12, HSD17B4, HSDL2, HSP90AA1, HSP90AB1, HSP90B1, HSPA12A, HSPA12B, HSPA2, HSPA4, HSPA4L, HSPA5, HSPA8, HSPA9, HSPB1, HSPD1, HSPE1, HSPH1, HUWE1, HYOU1, ICAM5, IDH2, IDH3A, IDH3B, IDH3G, IFI16, IGL, IGSF8, ILF2, ILF3, IMMT, IMPA1, INA, INPP1, IPO5, IQGAP1, IRGQ, ISCU, IST1, ITFG1, ITGB1, IVD, KARS1, KBTBD11, KCNAB2, KCTD12, KHDRBS1, KHSRP, KIAA0513, KIF21A, KIF5B, KIF5C, KLC1, KPNB1, KRAS, KTN1, KYAT3, L1CAM, LANCL1, LANCL2, LARP1, LARS1, LASP1, LDHA, LDHB, LETM1, LGALS1, LGALS3, LGI1, LMNA, LONP1, LPP, LRP1, LRPPRC, LRRC47, LRRC57, LRRC59, LSAMP, LY6H, MACROH2A1, MADD, MAG, MAOB, MAP1A, MAP1B, MAP1LC3A, MAP1S, MAP2, MAP2K1, MAP2K4, MAP4, MAP6, MAP7D1, MAPK1, MAPK3, MAPRE2, MAPRE3, MAPT, MARCKS, MATR3, MBP, MDH1, MDH2, MECP2, MECR, MGLL, MGST3, MMAA, MOG, MPI, MPST, MRAS, MRPL12, MSN, MT-ATP6, MT-CO2, MTCH2, MTCL3, MYEF2, MYH10, MYH9, MYL6, MYO5A, MYO6, MYO7B, NACA, NAMPT, NAP1L1, NAP1L4, NAPA, NAPB, NAPG, NARS1, NAXD, NAXE, NCALD, NCAM1, NCAM2, NCDN, NCEH1, NCKAP1, NCS1, NDRG1, NDRG2, NDRG3, NDRG4, NDUFA10, NDUFA12, NDUFA2, NDUFA5, NDUFA7, NDUFA9, NDUFAF4, NDUFS1, NDUFS2, NDUFS3, NDUFS6, NDUFS8, NDUFV1, NDUFV2, NDUFV3, NECAP1, NEFH, NEFL, NEFM, NEGR1, NFASC, NFS1, NHERF1, NIPSNAP1, NIPSNAP2, NIT2, NME1, NNT, NONO, NPEPPS, NPM1, NPTN, NPTX1, NRCAM, NRGN, NRXN3, NSF, NT5C2, NTM, NUCKS1, NUCLEOLIN, NUDC, NUDCD3, NUDT21, NUMBL, OAT, OGDH, OGFRL1, OLA1, OMG, OPA1, OPALIN, OPCML, OSBP, OSBPL1A, OTUB1, OXCT1, OXR1, PABPC4, PACS1, PACSIN1, PACSIN2, PADI2, PAFAH1B1, PAFAH1B2, PAICS, PAK1, PAK2, PAK3, PALM, PARK7, PARP1, PCBP1, PCDH1, PCDH9, PCMT1, PCNX2, PCSK1, PCYOX1, PDCD6, PDCD6IP, PDE1A, PDHA1, PDHB, PDHX, PDIA3, PDIA6, PDK2, PDK3, PEA15, PEBP1, PEF1, PFDN2, PFKL, PFKM, PFKP, PFN1, PFN2, PGAM1, PGK1, PGM1, PGM2L1, PGRMC1, PHB1, PHB2, PHGDH, PHPT1, PHYHIP, PHYHIPL, PICALM, PIN1, PIP4K2A, PIP4K2C, PITPNA, PITPNB, PKM, PLCB1, PLCXD3, PLEC, PLIN3, PLP1, PLS3, PLXNA1, PLXNA4, PMP2, PMPCA, PON2, PPA1, PPIA, PPM1H, PPME1, PPP1CB, PPP1R7, PPP2CA, PPP2R1A, PPP2R2A, PPP2R5D, PPP2R5E, PPP3CA, PPP3CB, PPP3R1, PPT1, PRDX1, PRDX2, PRDX3, PRDX5, PRDX6, PRELP, PRKACA, PRKACB, PRKAR2A, PRKAR2B, PRKCA, PRKCB, PRKRA, PRNP, PRODH, PRPSAP1, PRPSAP2, PRRT2, PRXL2A, PRXL2B, PSAT1, PSD3, PSIP1, PSMC3, PSMC6, PSMD10, PSMD11, PSMD13, PSMD2, PSMD3, PSMD4, PSMD6, PSMD7, PSME1, PSME2, PSMF1, PTGDS, PTGES2, PTGES3, PTK2B, PTPN11, PTPRZ1, PURA, PYGB, PYGM, QDPR, RAB10, RAB14, RAB18, RAB1A, RAB21, RAB2A, RAB2B, RAB35, RAB3A, RAB3C, RAB3D, RAB4B, RAB5A, RAB5B, RAB5C, RAB6B, RAB7A, RAB8A, RAB8B, RAC1, RACK1, RALA, RAN, RAP1A, RAP1GAP2, RAP1GDS1, RASAL1, RBMX, RCN2, RDX, REEP5, RGS6, RGS7, RHOB, RIDA, RNH1, ROCK2, RPH3A, RPL10A, RPL11, RPL12, RPL13, RPL13A, RPL14, RPL15, RPL17, RPL18, RPL21, RPL23A, RPL24, RPL3, RPL31, RPL34, RPL4, RPL5, RPL6, RPL7, RPL7A, RPL8, RPLP1, RPLP2, RPS11, RPS12, RPS13, RPS14, RPS15A, RPS16, RPS17, RPS18, RPS19, RPS2, RPS20, RPS23, RPS24, RPS25, RPS3, RPS3A, RPS5, RPS7, RPS8, RPS9, RRBP1, RTCB, RTN1, RTN3, RTN4, RTRAF, RUFY3, RUVBL1, S100A16, S100A8, S100A9, S100B, SAFB, SBDS, SCAI, SCAMP1, SCAMP5, SCCPDH, SCP2, SCRN1, SDHA, SDHB, SDR39U1, SEC14L2, SEPTIN11, SEPTIN3, SEPTIN4, SEPTIN5, SEPTIN6, SEPTIN7, SEPTIN8, SEPTIN9, SERBP1, SERPINA1, SERPINE2, SF3A3, SFN, SFPQ, SGTA, SH3GL1, SH3GL2, SH3GL3, SH3GLB2, SHMT2, SIRPA, SIRT2, SLC12A5, SLC17A7, SLC1A2, SLC1A3, SLC1A4, SLC25A11, SLC25A12, SLC25A22, SLC25A3, SLC25A4, SLC25A5, SLC25A6, SLC3A2, SLC4A4, SLC6A17, SLC8A2, SMAP1, SNAP25, SNAP91, SNCA, SNCB, SNCG, SNX1, SNX12, SNX5, SNX6, SOD1, SOD2, SPTAN1, SPTBN1, SPTBN2, SRI, SRM, SRP14, SRP54, SRP9, SRSF3, STAM, STX12, STX1A, STX1B, STX7, STXBP1, SUB1, SUCLA2, SUCLG1, SUGT1, SV2A, SV2B, SVIP, SYN1, SYN2, SYNCRIP, SYNGAP1, SYNGR3, SYNJ1, SYNPO, SYNPR, SYP, SYT1, SYT7, TAGLN, TAGLN3, TALDO1, TARDBP, TARS1, TCP1, TF, TFAM, TFG, THY1, TIMM44, TKT, TLN1, TLN2, TMED2, TMEM35A, TMOD2, TMPO, TMX4, TNC, TNR, TOLLIP, TOM1L2, TOMM70, TPD52, TPD52L2, TPI1, TPM4, TPP1, TPPP, TPRG1L, TPT1, TRA2B, TRAP1, TRIM2, TRIM23, TSPAN7, TST, TUBA1B, TUBA4A, TUBB, TUBB2A, TUBB2B, TUBB3, TUBB4A, TUBB4B, UBA1, UBE2K, UBE2L3, UBE2M, UBE2O, UBQLN1, UCHL1, UGGT1, UGGT2, UGP2, UQCRB, UQCRC1, UQCRC2, UQCRQ, USO1, USP14, USP5, USP7, UVSSA, VAPA, VAPB, VARS1, VAT1, VAT1L, VBP1, VCAN, VCL, VCP, VDAC1, VDAC2, VDAC3, VIM, VPS13C, VPS26B, VPS29, VPS35, VSNL1, WARS1, WASF1, WASL, WBP2, WDR1, WDR11, WDR47, XPO1, XRCC5, XRCC6, YARS1, YWHAB, YWHAE, YWHAG, YWHAH, YWHAQ, YWHAZ, ZC2HC1A, ZNF648
